Gene lists read by software from the paper's tables and supplementary files (Rummagene). Names were converted to human gene symbols, whatever the organism studied; row order is not kept.

Genes (837): GRN, ELAVL2, GAS2, ATP6V0E1, FZD3, KIF2A, SASH1, GLRX, CNN3, ITM2C, TXNDC12, ATP1B1, KIF15, MGP, OGFRL1, TRAM2, GDAP1L1, ATP2B4, A2M, MAP1B, GALNT10, QKI, SERP2, ZNF217, ACADVL, VCL, DMD, SDCBP, SLC39A14, TM9SF2, FSD1, PRDX6, SIX4, INA, TRIM5, PRDX4, CPED1, DLX2, CD44, NUDT11, PHTF2, TSC22D2, TNS1, ZNF711, TGFB1I1, GSN, MYLIP, ADGRE5, NICOL1, ROBO1, TMED9, CMTM6, RGS5, INSM1, WLS, POLR2L, DPYSL5, TIMP1, MGAT2, CCNI, FLNA, SYT1, CETN2, PCSK5, ELK3, TPM2, SSR3, NEK7, REEP1, HTRA1, ITGA4, TMBIM4, LIX1L, CEP15, PLPPR5, FKBP14, RBP1, RUNDC3B, ANP32A, EVL, JCAD, FZD2, SPATA20, MYL12A, CILP, TWSG1, RBBP8, LEPROTL1, NRCAM, SKIL, JAK1, SNAI2, TPBG, PBX3, CFI, NUSAP1, FAM169A, GORAB, AKAP12, FAM171B, ZNF536, COL6A1, SEPTIN6, AJUBA, UCP2, H2AC6, GNG4, RUFY3, PPP2R3C, IL13RA1, CTSC, FZD7, SHD, LIPA, PIK3R1, TBC1D30, SLIT3, KIF13A, RRBP1, KIRREL1, HLA-B, PDE7B, MANEAL, RAB33A, ST3GAL6, GPR137B, HYOU1, TNFRSF1A, JAM3, CRISPLD1, KLF6, EPS8, TSPAN4, CRMP1, SLC10A4, NCAM1, MAGT1, POPDC3, NBEA, NCS1, PLSCR1, CDKN2C, ADAM22, EDNRA, SEC14L1, NID1, DACH1, HSPA5, CSRP1, DNAJB1, ARHGAP1, REST, KDELR2, CYGB, KIF1A, LAMB1, RTN1, PHF21B, DUSP14, ABRACL, LSM3, PHYHIPL, MTCL1, CD200, ASPH, ATCAY, DUSP5, SNAP23, SLC35G2, IGFBPL1, MYEF2, KLF7, DLK1, TRIL, SBK1, VIM, PHPT1, KIF5C, SLC16A4, LGALS1, COL6A3, FAT1, NMNAT2, NBR1, TUBB2A, ACTN1, PTBP1, IL6ST, SCAMP5, NALF1, ATP8B2, ERRFI1, SDC2, CYP26A1, CCDC167, ITM2B, ZNF22, STAT1, SLC38A2, MAN2A1, PEA15, EMILIN1, BEX1, FN1, IRS2, MAPK8, NQO1, ELAVL4, CCND1, HSP90B1, PLK2, PDIA4, KANK2, INSIG1, PLOD3, HOMER1, DBH, RNF144A, TBPL1, GPC6, COL4A1, LMAN1, MCM6, RAB31, ZNF24, STK38L, PPT1, GATA3, DCAF6, COPA, ZNF195, MAP2, SH3BGRL, DNAJC9, SCG3, FBLL1, SMAD3, OLFML2B, ESRRG, KLF13, PTPN14, SCRG1, CLIC4, PNMA2, FMOD, FZD1, GGH, CFH, SSR1, ACTA2, MMD, EXOC5, F2R, HNMT, CTSO, NR3C1, CCP110, ZFP36L1, PPIC, CKAP4, HLA-C, ARK2C, TMOD1, CYBRD1, MAPT, GRK3, SERPINE2, NRSN1, LMNA, C1orf198, BEND4, BOC, CENPU, LTBP1, LHFPL6, SCPEP1, EGFR, RHOC, RIMS3, ZNF512, FABP6, C1orf54, ITGB1, GNB1, TMEM178B, RTN2, PAPSS2, TMTC4, CLGN, TRAM1, CDCA5, FIBIN, DPYSL2, ARMCX2, KDELR3, KLC1, WWTR1, DNAJC10, GRIA2, ARL6IP1, TSPAN13, PALLD, CDH11, TCF7L2, KCNK2, EDEM1, GPX8, PKIA, KNSTRN, TRAP1, FBN2, CPS1, MAGI3, ROR1, TNMD, DUSP4, AHSA1, ASRGL1, C6orf120, CRH, CD164, GLCCI1, COL27A1, RRM2, PDIA3, TSC22D3, ELAVL3, LIFR, NANS, KIDINS220, RPS6KA2, RIMBP2, PHOX2A, ELK4, HAND1, HIBADH, THSD7A, COL12A1, PRPH, NOTCH2, PRDM6, DIABLO, ANK2, TFAP2B, NEFL, SEL1L3, IQGAP2, ASCL1, FAM167A, PLPP1, CYFIP2, EIF1B, ISL1, IGFBP6, ENO2, KDM5B, ADAMTS5, ADAM19, MEOX1, ARL1, RECK, HS3ST3A1, GDPD1, SSBP4, GDI1, LYN, NOL4, GRB10, ANTXR1, CADM1, WNT5A, SCG2, COL6A2, PTPRK, IFITM3, BTN3A2, DKK1, CRELD2, CALU, IGF2R, FAM43A, SOX11, PLXDC2, NARS2, RGL1, SEPTIN10, CETN3, FAM114A1, QDPR, RFC4, GAL, RGS10, MYBL2, ADGRB3, FUCA2, BMPR1B, UAP1, MSI2, CD63, IGFBP5, DLX1, NID2, NES, MYRIP, SDF4, COL3A1, SURF4, NELL2, PTN, MRC2, NRP1, REC8, MYDGF, LRRC17, RHOJ, HS6ST2, SYPL1, NCOA7, CCSAP, KLHL13, ACAP2, SETD7, PRSS12, COL4A2, SPRY4, CHGA, SPARCL1, NPTX2, SYNPO2, PHOX2B, SPRED1, PDGFC, EMP1, CYFIP1, TFPI, ZCCHC24, LRP10, DDR2, PHLDB2, F2RL2, SNAP25, PBK, THBS1, MAML2, RIT1, ERLIN1, PTPRG, FAM3C, ZNF738, PEAK1, CREB3L2, ENAH, ATL1, TAGLN3, CXCR4, STAT3, FHOD3, MCM2, DNER, RBMS3, PTGER4, OLFM1, EFEMP2, TNFRSF12A, CACNA2D2, TMOD2, MOB1A, ANXA2, SQSTM1, GMNN, DKK3, NNAT, PDLIM1, NELFCD, UBE2C, CEP44, OLA1, STXBP1, HLA-A, GPR22, APOE, MBNL1, FAXC, SYNJ2, ANXA1, HK2, DNAJC1, PRSS3, PLEKHH2, PPIB, TENM4, EGR1, NET1, IGSF3, PRCP, TUBB4B, RCN1, TJP1, DNAJC6, POSTN, CD59, HEXB, DNAJC3, FBN1, MSH6, AP1S2, SATB1, DDOST, L1CAM, INSM2, CTSB, MBD2, RET, ARHGEF40, AMMECR1, SLC30A7, SGK1, FNDC3B, IFI16, CALD1, DDX39A, PRC1, RIN2, CXCL12, TDG, H2BC12, FOXO3, SHROOM3, NGRN, ZFTA, ZNF704, SLC38A6, KIF21A, RALGDS, UGDH, TUBB2B, POLB, ITPR1, ALDH1A3, TMEFF2, PDK1, NPC2, BAG3, ATP6V0E2, HES1, KLF10, PTGFRN, TACC2, LAMP1, PIAS3, LEPROT, TMEM108, ITPRIPL2, BGN, GPR27, LSM4, ATP6V1B2, KDM1A, ELF1, NUF2, BIRC5, ID3, CHGB, H1-10, DPYSL3, SYDE1, LIN28B, EVA1A, PPM1E, GNS, COL5A2, PARP6, STMN4, MAP6, OSTC, PHLDA3, HLX, EEIG2, STEAP1, APP, NPTN, CBFB, FBXO8, OLFML2A, GGCT, ABCB1, TMEM50A, ANXA5, ARHGEF7, EML6, SOX9, SPCS3, MICAL2, MEOX2, GATA2, FAM107B, FEV, S1PR3, ADGRG6, SOSTDC1, MGST1, FKBP1B, LRRC8C, UNC79, EEF1A2, SLIT1, SEMA3C, PLOD2, SVIL, RAP1A, PRRX1, OLFML3, ALK, STRA6, ITGA10, ABCA3, RAB6B, FIGNL1, GNAI1, LATS2, DDC, HSPB1, C14orf132, CXADR, TCEAL7, AGTPBP1, DCX, FGFR1, NAP1L5, EML4, WIPI1, SEC11C, SCN3A, YAP1, LOXL2, LRRTM2, NFIL3, DPY19L1, HEY1, KCTD12, LASP1, STMN2, CBLB, SHC3, RNF157, CMTM3, SYT4, AUTS2, PDIA6, CTDSP2, SEMA3F, TUB, SINHCAF, GABRR1, PROM1, LHX8, CRACD, TMEM263, DLC1, RNFT1, CELF2, CDC42EP3, HNRNPA0, SV2C, TNC, MXI1, NFIA, FAM241A, TUBB6, CAMSAP1, ICA1, FOXM1, ZNF91, ATP10D, PEG3, GJA1, EPHA3, PYGL, ACTL6B, GDF15, VRK1, NSG2, ACVR1B, SLC35F5, CHML, PLSCR4, SLC30A1, SIX1, NAPB, KLHL23, BEX2, EHD2, TUBB3, PRCD, RUNDC3A, GAS1, ADAM9, ETS1, SIX3, HMGA1, GCH1, RANBP1, TIAM1, NFIC, ANXA6, CRTAP, TM4SF1, SPARC, CKB, TMEM97, MMP2, BMP7, COL11A1, PON2, RGS17, TSPAN7, RAB29, PXDC1, DESI2, ARPC1B, BNC2, CAPN2, NSG1, CENPV, NCAN, ABLIM1, RNH1, ELAVL1, CCDC80, FILIP1L, MEST, ENDOG, QSOX1, IFITM2, B2M, LAMC1, AEBP1, HES6, MBTPS1, ANKRD46, HLA-F, PXDN, SPRY1, KLF4, SUCLG2, INO80C, PLEKHA2, RBMS1, CDKN3, COL1A1, ZWILCH, PCDH18, LPP, SERPINH1, PRIM1, TFE3, COL5A1, MYADM, GAP43, DAPK1, MYL12B, CREG1, CRABP2, ID1, FLRT2, ATXN1, RAB13, MYO5A, SDC4, ACOT7, PDE3A, LAPTM4A, LITAF, MXRA5, ARL4A, RGS3, NEFM, SNAP91, CSE1L, TPM1, HIPK3, MRPL48, CLASP2, CACNA1B, LMO3, TOR1AIP1, FSTL1, SFT2D2, TH, RNFT2, GABRB3, FKBP4, TTC8, RAP1B, FAM120A, ADCYAP1R1, CTNNA1, AKAP1, NANOS1, CERK, ATP2B1, ITGAV, RNF150, ERBIN, SHC1, GDAP1, DTD1, EXTL2, SRPX, SFT2D1, PLAGL1, MANF, TMEM87B, PCOLCE2, EXT1, TOX2, NPY, DUSP6, LUZP1, BMP5, PLS3, MARCHF11, MCM7, EGR3, CAPN6, PTS, CHRNA3, L3HYPDH, GLDC, DSE, UBE2T, TGFBR2, P4HA1, EYA1, GNG12, PPP1R9A, FAM163A
Column: 12672_2021_452_MOESM1_ESM.xlsx-S1-GO_and_genetic_alterations-Unnamed_1
Caption: 369 ADRN genes was subjected to Gene Ontology enrichment analysis using PANTHER (Additional file **1**)  Additional file 1: Materials S1. Additional file, sheet 1, 2, 3, 4 and 5 (S1, S2, S3, S3, S4 and S5, respectively)

Genes (25): MAML2, NOTCH2, DCAF6, CBFB, MEOX2, SMAD3, PHOX2B, ZNF217, HEY1, SIX4, SIX1, ASCL1, IFI16, KLF7, CREG1, EGR3, HAND1, SATB1, ISL1, TFAP2B, ELK4, ZNF536, SOX11, PBX3, ID1
Column: 12672_2021_452_MOESM1_ESM.xlsx-S3-SURV_OS_TIMER2-Unnamed_1

Genes (38): SIX4, HEY1, KLF13, ZNF536, PBX3, WWTR1, ZNF217, KLF7, ID1, ISL1, SOX11, PHOX2B, TFAP2B, IFI16, DACH1, SOX9, CREG1, NOTCH2, ELK4, CBFB, HAND1, ZFP36L1, ASCL1, MEOX1, DCAF6, SATB1, AEBP1, MEOX2, EGR3, PRRX1, GATA2, SIX1, PHOX2A, SMAD3, MAML2, EYA1, GATA3, SIX3
Column: 12672_2021_Article_452.nxml--TF
Caption: cell lines of DLBCL, colorectal cancer, pancreatic, hepatocellular carcinoma, breast, and gastric cancers (Table **2**)  The integration of network connectivity of MES and ADRN TFs in CRCs of other cancersSMAD3ZNF217KLF13GATA2GATA3KLF7PHOX2B

Genes (7): GATA3, GATA2, KLF13, PHOX2B, ZNF217, SMAD3, KLF7
Column: 12672_2021_Article_452.nxml--CRC_TF_MES_or_ADRN

Paper: PMC8777518
